Paper: PMC2697156
Gene lists read by software from the paper's tables and supplementary files (Rummagene). Names were converted to human gene symbols, whatever the organism studied; row order is not kept.

Column: 1741-7007-7-23-S2.xls-Conserved_NMD_candidates-Unnamed_1
Caption: not necessarily predict this. Based on the ortholog pairs identified with the Inparanoid program [5**2**]  Additional file 2Conserved nonsense-mediated mRNA decay (NMD) candidates between humans and mice and conserved human NMD-specific exons. This file contains the list of ortholog pairs which are NMD candidates both in human and mouse, and includes the NMD-specific exons conserved in mice  Click here for file
Genes (22): MOBP ZBTB44 SLC10A7 TXNRD2 RBPMS EPHA4 MTUS1 CABYR GABBR1 STRN4 HPS1 GNAS ARC PHLDA3 ESYT3 C6orf141 ZFP41 UBE2G1 CABS1 CGAS TAF1D MARVELD1

Column: 1741-7007-7-23-S2.xls-NMD-specific_exon_orthologs-Unnamed_2
Genes (18): TM6SF2 RBM3 TMPRSS4 CLTCL1 FAXDC2 RPS6KB2 BANP PTPRF BCL2L11 KNL1 TOM1L2 PQBP1 IP6K2 IVNS1ABP RPGR CAGE1 FGFR1 ITGB1BP1
